Paper: PMC11683104
Gene lists read by software from the paper's tables and supplementary files (Rummagene). Names were converted to human gene symbols, whatever the organism studied; row order is not kept.

Column: fpls-15-1476807.nxml-Table_1-No
Genes (8): C12orf57 C2 C3 C4A C5 C6 C7 C9
